Paper: PMC3422224
Gene lists read by software from the paper's tables and supplementary files (Rummagene). Names were converted to human gene symbols, whatever the organism studied; row order is not kept.

Column: pone.0043398.pdf-1-Gene_symbol
Genes (47): ABL1, ABL2, ADAM17, AKT1, AKT2, AKT3, ARAF, BAD, BRAF, CAMK2D, CAMK2G, CBL, CBLB, CDKN1B, CIRSR, CRK, CRKL, DTX3L, DVL3, EGFR, EIF4EBP1, EP300, GAB1, GSK3B, HDAC1, HDAC2, JUN, MAML2, MAP2K2, MAP2K7, MAPK1, MAPK3, NCK1, NCK2, NCOR2, NUMBL, PAK2, PAK4, PRKCA, PRKCB, PSEN1, PSEN2, PTK2, SHC1, SHC3, SNW1, STAT5B

Column: pone.0043398.s007.xlsx-20120607_Kozuka-Hata_et_al_Tabl-Unnamed_2
Caption: homolog 1(RAF1) were found to be up-regulated upon EGF stimulation in our phosphoproteome analyses (**Table S4**)  EGF-stimulated fold changes concerning phosphorylated molecules involved in representative glioblastoma-related signaling pathways classified by DAVIDa. (XLSX)  Click here for additional data file
Genes (58): ABL1, ABL2, AKT1, AKT2, ANAPC1, ATR, BAD, BRAF, BUB1, CAMK2D, CDC25B, CDK1, CDK2, CDKN1B, CHEK1, CIRSR, DTX3L, DVL3, EGFR, EIF4B, EIF4E2, EIF4EBP1, GAB1, GSK3B, HDAC1, HDAC2, MAML2, MCM2, MCM3, MCM6, NCK1, NCOR2, NUMBL, PAK2, PAK4, PDGFRA, PDPK1, PRKAA1, PRKCA, PRKCB, PTTG2, RAF1, RB1, RPS6, RPS6KA1, RPS6KA3, RPTOR, SHC1, SHC3, SKP1, SKP2, SMAD2, SNW1, SRC, TP53, TSC2, YWHAE, YWHAZ
